Gene lists read by software from the paper's tables and supplementary files (Rummagene). Names were converted to human gene symbols, whatever the organism studied; row order is not kept.

Genes (5): C2, C3, C4A, C5, C6
Column: JBO-027-016003.nxml--Condition_number; JBO-027-016003.nxml--Condition
Caption: applied fluence, experimentally applied irradiance, and the MPE for each condition are shown in **Table 5**  A comparison of the MPE predicted by ANSI Z136.1 for skin to our experimental results on blood vessel tissue. Note that the ANSI Z136.1 standard defines the MPE as 10× smaller than the dosage that will cause damage 50% of the time (EC50). Thus the MPE must be multiplied by 10 before comparing it to the applied dosageC1C2C3C4C5C6

Paper: PMC8802906
